Paper: PMC9656041
Gene lists read by software from the paper's tables and supplementary files (Rummagene). Names were converted to human gene symbols, whatever the organism studied; row order is not kept.

Column: cancers-14-05235.nxml--CAF_Marker
Caption: the lists of all the differentially expressed genes based on the above approach, see **Table 1**  Differentially expressed genes in five different CAF phenotypic contexts and their spatial entropyHigh CAF vs. Medium CAFCOL11A1S100A4CXCL12C3FBLN1
Genes (5): C3 COL11A1 CXCL12 FBLN1 S100A4
